Paper: PMC4891120
Gene lists read by software from the paper's tables and supplementary files (Rummagene). Names were converted to human gene symbols, whatever the organism studied; row order is not kept.

Column: oncotarget-07-10283-s002.xlsx-Kinase_and_Phosphatase-Table_S1
Caption: the methodology section and scored for potential modulators in the nuclear trafficking of EBP50 (**Table S1**)
Genes (800): CPNE2, IRAK4, TSSK4, PPP2R3A, CDKL1, SKAP1, EPHA5, MAPKAPK2, PIK3C2G, CHKA, MTMR1, DYSF, OXSR1, PTPN12, RIMS4, PPP2R2C, STK33, ABL2, GRK4, CDKN1A, ALPK1, AURKC, CDK5, EPHB6, JMJD7-PLA2G4B, PDGFRA, MAP3K1, PLCD1, RPS6KB1, PTPN2, MAP3K20, ACACA, SUV39H2, STK38L, MAPK6, MSH5, PNCK, PSKH2, MMP3, DAXX, PPP2R5B, ENPP1, NEK2, TTK, RET, MAP3K13, PTK2B, PPP2R2A, RPS6KC1, CIT, RPS6KL1, FKBP8, SGK1, SNRK, DDI2, PTBP2, PHKG2, CDC42BPG, BRDT, CAMK1D, FES, TRRAP, TWF1, TRPV6, MORC1, PLCB1, PTPRO, NF2, EXT1, BMPR1A, TNFSF11, GRK7, ATXN1, PTPRN2, SCYL1, TINF2, BIRC3, CDC42BPB, PTPRA, GUCY2C, NEK10, CDC25C, WNK2, PTPRG, PRKCG, DMPK, PPP5C, CDKL3, PLCG1, SBK1, PTPN5, DDX5, UBE2D1, DAPK2, BRD2, LMTK3, TNS1, FSHR, ERBB3, AAK1, PTK2, PRKCE, VEGFA, PPME1, SLU7, SFPQ, MAP2K1, PTP4A2, STK32A, RBL1, APPL1, TSSK1B, MPP2, TESK1, MCTP1, TLK1, RIPK1, GSK3B, PPP2R5C, MAPK8, BRCA2, GRK3, MAP3K10, EPHA1, NEDD4L, PPM1L, TNK1, FOXO4, DNM1L, SNCA, ITSN1, TRIM33, PPP1R12C, ROS1, DGKE, MECOM, PPP1R14C, RAF1, NPR1, MAP4K1, EPHA2, HIPK4, CHEK2, CDKN2A, PIK3C2B, PPP2CA, RNASEL, PRKAA1, SIRPA, TPTE2, RASSF5, CLK3, TMPRSS15, INSR, BCL2L11, ENPP6, MARK1, WNK4, PKN3, FER, BCR, CAMKK2, XIAP, LRRK1, STK32B, DNAJC6, TNK2, TRIM28, SYK, FLT4, PPM1M, CDK2, EGLN1, BRSK1, ESYT1, PTPN3, MAST4, CSNK1E, ITCH, STK39, UBE2D2, ILK, SAG, NTRK2, TRIM24, WEE1, TSC1, PPP1R13B, GUK1, BMX, RIMS1, STYX, MTMR2, STK40, RASA3, PLK4, NRBP2, MAP3K11, PKN2, PKN1, PPP1R14A, PPM1E, PLCL2, PHKG1, ALYREF, MST1R, STYXL1, COQ8B, CDK10, TYK2, NUAK1, PXK, TXK, TYRO3, MARK2, PPP3CC, PRKAG1, CXCL12, PRKAG2, CSNK1G3, TTN, SRMS, CAMK1, TDP2, DUSP9, CMPK1, ACVR1B, PPP1R7, MERTK, FGF2, SGK2, IKBKB, AKT2, PINK1, PTPRF, CDKL2, RIPK2, STAC3, PTK6, RIOK3, MELK, TAB1, NRBP1, STYK1, CTDSPL, FASTK, PRKCI, PPFIA1, PTPN18, MYO3B, GTF2H1, AGTR2, IGBP1, CSNK2A1, FXN, SETD2, PTPRH, NEK3, CKMT2, ROCK2, NQO1, PPP1R12B, PPEF2, STRADB, COQ8A, NPR2, TP53, SSH2, PRKACG, PLK3, BRD3, DUSP1, PAK6, PRP4K, MAP3K2, MTMR4, PPP1CC, RYK, SART1, SYT17, RIMS2, CDK15, NUAK2, KAT7, RPS6KA2, CDC14B, PDGFRB, EZH1, GUCY2D, DGKQ, AK1, WT1, STK3, DUSP15, PTPA, TNKS, MBIP, LTK, RASA2, NEK7, CDK4, PTEN, ESR2, CSF1R, CAMK1G, BMP2K, PTPRK, NOS2, DLG2, PTPRB, CTDP1, PPM1B, NLK, PTPN22, ULK3, U2AF1, MYO9B, PTPRT, PDK2, PPP1R17, PPM1K, PKIB, PPARG, PSTPIP1, CDKL5, KLHL23, PTPRU, PRKCA, MARK3, DKC1, PTN, MAPK9, CSNK1A1, TESK2, CDC7, SMG6, SRSF1, PAK3, MAPK10, PPM1D, PPP1CA, SBF1, CSK, PTPRR, PPP2CB, ERBB4, CSNK2B, GSC, PPARD, HASPIN, ACVRL1, VRK3, SMG1, ARHGEF2, PDK4, PPM1F, TAOK2, PRKAB1, SKI, MAP4K5, SYT2, MAP3K3, MAPKAP1, STK35, DUSP14, DLG1, PPP3CB, ALPK3, THBS1, PRKD1, VRK1, GAK, DUSP22, RASAL2, PTPRC, AKT3, KSR1, JAK2, LRRK2, PIK3R2, PAK2, TTBK2, STK25, HUNK, PRKG1, JAK3, XRCC4, CDC14C, CDC25B, PPTC7, MAPK13, PTPN21, MAP4K3, MINK1, NF1, CDK14, NKX3-1, STK16, MAPK12, DCLK2, CDK12, GPR119, MARK4, ALK, WTAP, INSRR, DUSP6, TIE1, PGK1, MET, PRKDC, PDK1, PPP1R14D, CDK18, FGFR3, CDK6, DOCK4, DUSP12, TRIB3, PTPN7, ACACB, SYTL5, ENPP7, PSTPIP2, MKNK2, PRKAB2, EPHA3, ULK1, PRKCH, SRPK2, NOVA1, BUB1, NEK1, CILP, KIT, MAML1, STK32C, SMNDC1, PIK3C2A, ITGB3, HACD1, PRKCQ, MEN1, SYT14, BTK, SPEG, PHOSPHO1, HSP90AA1, CDC25A, DDR1, RPS6KA3, STK17B, TSSK6, USP39, MDM2, PKLR, PLCB2, GMFG, PASK, EPHB1, NOCT, REL, CDC42BPA, PTPDC1, TGFB1, FYN, ULK2, AXL, PPP1R3C, ATM, CDK17, AMFR, TGFA, BIRC2, ILKAP, TBCK, RXRA, NEK8, FGFR4, PPP1R11, DYRK1B, PPP1R16B, AKAP5, CBL, CDK20, BRD4, BRSK2, CSNK1A1L, TWF2, DAPK1, TRPV5, TAF1, UHMK1, ULK4, PIP4K2B, NEK11, CAMKK1, APOB, MAP3K9, MATK, PTPRZ1, STK24, MUSK, PRKCB, TRIO, NEK4, CPT2, MAP3K12, LIG4, RPS6KA4, DOCK2, TNF, SCYL2, NEK5, HSPA5, PPP1R3A, MAP2K5, PRKAA2, PAK1, SYT4, CCL2, MPP3, UNK, RPGRIP1, ALPK2, EPHB4, DUSP11, RUBCN, MAP3K6, DDR2, INPP4A, MTMR6, PPP3R1, PTK7, PPFIA2, PDPK1, DUSP18, CDKL4, DUSP4, CBLB, OTOF, PTPN11, DGKA, SLK, TLK2, NR1I3, CDK5R1, ESR1, MCTP2, GRK1, TNNI3K, CDK19, NME5, PTPRN, MTMR3, PPP4C, PPP2R5D, PTPRJ, SFN, MAP3K4, HACL2, PPP1R1A, EPHB3, CCR2, FLT3, EEF2K, LRPPRC, KSR2, SOCS5, STK11, CDKN3, TEK, FUS, PLK2, PIN1, DHX16, PRKX, PAK5, PLK1, TRPM6, ANKK1, STK4, TRPM7, PTP4A1, PLCD4, CPNE3, ROR1, ADCK2, HIPK3, PMVK, PIK3R4, PPP1R15B, MYLK, PIM3, IP6K2, PRKACB, PIK3CB, CSNK2A2, DTYMK, HIPK1, STK31, DYRK3, PTPN23, NBN, PTPRM, MTM1, WNK1, CERT1, DCLK3, DCLK1, DUSP19, NEK6, PPP1R9B, ARHGEF25, ITSN2, MAMDC2, PRKAR1A, MAK, TGFBR2, FLT1, SCYL3, COL3A1, SRSF7, TERF1, PPP3R2, TBK1, RB1, JAK1, CDK11B, MDGA2, MAST3, RIPK4, SYT5, DAB2IP, MAP3K15, NOTCH1, GNE, DUSP5, MAP3K5, ARHGAP29, PTPN4, PKIA, TNFRSF11A, PPARA, AK3, HIPK2, FGFR1, CDK11A, SIRPD, CLK1, PPP2R2B, NTRK1, PPP1R15A, PPP6C, PRKD2, UBE3A, LCK, DUSP10, GMIP, SRPK3, PBK, PPP2R5E, RPS6KA6, DLG4, PTPN9, UNC13B, PTPRD, PTPN6, MKNK1, AK5, PDIK1L, RIPK3, AURKA, BRAF, GGT7, MPP1, MAPKAPK5, ROCK1, GRK5, ACVR1C, TJP2, ADCK1, GMFB, CKMT1B, NR1I2, MMP1, MAP2K2, DYRK2, CKB, DUSP21, SNW1, MAPK15, LATS2, PLCG2, SYT16, AURKB, MAPKAPK3, TSSK2, MSH2, PPP1CB, FGFR2, PTPRE, MAST1, CRKL, RIOK1, PIM2, SSH1, CDK13, RAB11FIP5, PLCB4, DGKB, RXRB, EPHA10, CDC20, CILK1, DGKI, PPEF1, TSSK3, MAPK3, AMHR2, PTPN13, PKMYT1, EPHA6, PPFIA3, CPNE1, EXOSC10, PPP1R12A, LMTK1, MOS, ADCK5, PSKH1, CTDSP2, DUSP3, MYO3A, PIP4K2A, OBSCN, NR1H4, EGLN3, MAP3K14, PPP2R3B, PRKD3, RXRG, PTPRS, STRADA, PDP1, SF1, NTRK3, AKAP11, NEK9, CDC14A, YES1, IRAK3, PSPH, ITGAV, CDKN1C, PTH1R, DGKD, DYRK4, RGS3, MASTL, ERCC8, CTDNEP1, MAP4K2, KDR, RHO, PPP1R16A, IGF1R, PLD1, PPFIBP1, MAST2, CASK, TSC2, PGR, MLKL, PTPN1, TNS2, AK2, CLK2, HNRNPA2B1, TNFRSF1B, MAP3K19, BARD1, STK36, MAP4K4, EPHB2, LATS1, PRKAG3, DGUOK, TEX14, PPP3CA, STK10, PTPN14, STK17A, CDH1, FASN, MYLK2, FGR, TRIB2, HRAS, KRAS

Column: oncotarget-07-10283-s002.xlsx-Ubiquitinase_and_Deubiquitinase-Table_S1_cont_d_18
Caption: the methodology section and scored for potential modulators in the nuclear trafficking of EBP50 (**Table S1**)
Genes (509): KLHL3, RNF166, TRAF5, RCHY1, UBE2L6, FBXO42, USP7, XIAP, KMT2C, UBR5, SIAH1, PARP11, CCIN, UBE2J2, SIAH2, OTUB2, FBXL12, AMFR, MIB2, RLIM, TRAF2, WWP1, HACE1, HLTF, USP18, UBE2R2, MDM2, RC3H2, OTUD7B, FBXL5, USP28, TRIM43, UBE2T, STAMBP, HECW2, KLHL4, DTX3L, UBOX5, UBE2E1, TRIM13, VPS41, SH3RF1, RNF111, JOSD1, RNF187, KLHL8, FBXL15, PHRF1, UBE2S, MARCHF4, TRIML1, YOD1, USP33, DZIP3, MKRN3, UBE3B, TRIM46, TRIM24, RNF130, FBXL2, PCGF3, FBXO30, PJA2, TRIM34, UBR1, NEDD4, DTX4, TRIM25, TRIM65, HERC1, BMI1, RNF19A, HECW1, USP15, RNF103, PIAS3, TRIM56, FBXO25, FBXL3, BAZ1B, UBE2D1, OTUD6B, MAP3K1, RNF128, UFD1, USP43, RNF32, TRAF7, USP20, MARCHF9, FBXL20, FBXL13, KLHL41, RNF8, MUL1, PML, NFXL1, TRIM74, RNF208, SHPRH, TRIM35, USP6, RNF25, MARCHF2, ANKIB1, BIRC6, HERC3, TRIM45, USP9X, PDZRN3, FBXW5, FBXO43, FBXO22, STAMBPL1, CGRRF1, USP22, USP54, USP31, USP32, FBXO34, ZNF598, TRIM32, RNF169, TRIM4, OTUD5, UBE2D2, UBE2F, KDM2B, RING1, TRAIP, CNOT4, RNF146, STUB1, TRIM68, GAN, USP25, TRIM23, TRIM6, TRIM38, FBXL8, CUL9, USP39, RSPRY1, DTX2, BTRC, RNF186, ARK2C, CBLL1, SENP6, MID1, TRIM33, KDM2A, FBXL18, FBXO11, CBX4, TRIM3, TRIM54, RNF6, RNF121, ATXN3L, RFPL1, LONRF2, TTC3, PCGF6, RAG1, USP49, RNF125, RFFL, TRIM73, FBXL7, UBE2I, RNF126, TRIM2, UBE2L3, RNF5, RNF139, FBXO6, RNF182, CBL, RNF43, FBXO3, PEX10, COP1, FBXO32, RNF185, KBTBD8, USP19, CDC34, RNF168, TRIM7, KLHL36, FBXW4, RNF180, FBXO9, NEURL1, RFPL3, AKTIP, TRAF4, RBCK1, RNF24, KBTBD4, KLHL24, RNF213, RNF40, TRIM37, UBE2G1, TRIM39, HECTD1, FBXO40, SENP2, TRIM50, CBLL2, OTUD6A, FBXO31, MARCHF6, RNF144B, RNF41, MKRN1, MEX3C, TNFAIP3, RNF4, UEVLD, TRIM8, RNF2, FBXO7, RNF141, UHRF1, FBXO10, UBE2E3, KLHL9, USP53, FBXW2, TRAF3, HECTD2, VPS11, MID2, USP3, RFPL2, ANAPC11, LRSAM1, CBLB, TRIM49, RNF152, USP14, CHFR, HERC6, RC3H1, RFPL4B, TRAF6, COPS6, USP9Y, UBE4B, TRIM40, USP44, TRIM52, DTX1, BRCC3, FBXW8, RNF145, UBE2Q1, FBXL14, TRIM60, FBXW11, LZTR1, RUFY1, FBXO45, USP42, RNF44, UBE3A, USP37, USP4, RNF17, UBE4A, FBXO16, UCHL5, TRIM69, USP51, RNF26, UBE2A, UCHL3, RNF19B, AREL1, UBE2N, USP29, ARIH2, RAD18, USP40, KLHL6, USP24, RNF157, VCPIP1, UBE2D3, PAN2, USP12, BAP1, BIRC7, ITCH, UCHL1, KLHL2, USP5, BIRC2, KBTBD3, TRIM15, TRIM59, UBE2B, MYSM1, FBXO15, HERC2, UBE2M, PJA1, RBBP6, UBE2V1, FBXL17, RNF115, KLHL7, TRIM63, TRIM10, BARD1, TRIM28, RNF144A, RNF114, UBE2K, CYLD, BRCA1, MGRN1, HECTD3, LONRF1, NFX1, FBXL22, TOPORS, OTUD7A, USP48, PIAS2, USP11, RNF149, CCNF, RNF220, KLHL40, UBE2V2, MPND, LNX2, JOSD2, FBXL19, RNF14, PIAS1, TRIM36, USP16, FBXO24, OTUD3, UBE2D4, SH3RF2, PSMD14, RNF133, UHRF2, FBXL6, NHLRC1, KLHL22, TRIM31, TRIM67, COPS5, KLHL34, MIB1, UBE3C, TRIM5, KLHL26, MYCBP2, KLHL20, UBE2Q2, FBXO27, FBXO33, ZNRF1, USP30, RNF181, RNF214, FBXW7, MEX3B, EIF3H, MARCHF1, FBXO5, WWP2, RAPSN, RNF175, PEX2, BIRC3, UBE2C, KLHL5, FBXO17, TRIM72, ZRANB1, FBXO41, USP1, BRAP, RNF10, RNF138, TRIM41, FBXO39, ZNRF3, KLHL25, TSG101, SENP5, RNF150, IVNS1ABP, RNF34, PCGF5, RANBP2, KLHL32, CBLC, KLHL21, VPS8, UBE2U, UBE2G2, ZNRF2, LONRF3, SENP7, RFPL4A, UBE2H, RBX1, ZSWIM2, UBE2O, PSMD7, MSL2, USP45, PCGF1, SENP8, DLK2, UBE2Z, USP2, TAF1D, PHF7, TRIM9, KBTBD7, TRIM48, TRIM21, FBXO28, USP13, TRIM47, KLHL1, LNX1, USP21, ELOA, OTUB1, KEAP1, SENP1, USP8, USP34, TRIP12, PRPF8, UBR3, RNF39, ATXN3, MKRN2, USP46, EIF3F, TRIM27, USP50, UBE2E2, UNKL, USP47, UBE2W, KBTBD11, KLHL11, USP26, G2E3, ZNRF4, FBXL4, USP36, SMURF2, MYLIP, MARCHF5, SKP2, USPL1, SMURF1, RNF170, USP10, RNF7, PIAS4, RNF167, RNF123, ARIH1, PRPF19, USP17L2, USP35, FBXO21, RNF112, TRIM22, RNF113A, KLHL12, ENC1, MDM4, FBXO36, RNF31, HERC5, RNF11, TRIM26, MARCHF7, USP38, KLHL10, KLHL27, TRIM11, MEX3D, FBXO44, PCGF2, SENP3, FBXW12, RNF122, PEDS1-UBE2V1, MNAT1, UBE2J1, FBH1

Column: oncotarget-07-10283-s002.xlsx-Palmitoyltransferase-Table_S1_cont_d_29
Caption: the methodology section and scored for potential modulators in the nuclear trafficking of EBP50 (**Table S1**)
Genes (19): ZDHHC23, ZDHHC9, ZDHHC7, ZDHHC18, ZDHHC14, ZDHHC19, ZDHHC13, ZDHHC16, ZDHHC22, ZDHHC2, ZDHHC21, ZDHHC1, ZDHHC20, ZDHHC3, ZDHHC11, ZDHHC17, ZDHHC6, ZDHHC15, ZDHHC4
